Paper: PMC9978454
Gene lists read by software from the paper's tables and supplementary files (Rummagene). Names were converted to human gene symbols, whatever the organism studied; row order is not kept.

Column: LSA-2022-01843_TableS13.xlsx-Table_S13-Unnamed_5; LSA-2022-01843_TableS14.xlsx-Table_S14-Unnamed_5
Genes (8): CSMD1 ELFN2 FBXW7 OLFM1 PCLO PITX1 SOX8 VEGFC

Column: LSA-2022-01843_TableS11.xlsx-Table_S11d-Unnamed_9
Genes (24): ADO AK4 ATF3 BLVRA CACNB3 CHN1 CIITA CLDN12 HHIPL1 MAN2A1 MCC PRKACB PRKAR1A PUM1 SAV1 SEC11C SPTBN1 STAU2 STK17A TNR UBAP1 USP10 WNT3 ZIC1

Column: LSA-2022-01843_TableS12.xlsx-Table_S12a-Unnamed_4
Genes (29): BPTF CREB1 CTCF EBF1 EGR4 EP300 FOS FOXN1 FOXO1 HBP1 HOXA10 HOXD13 MYBL2 NEUROG2 NFATC2 NR2E1 PBX3 PITX2 PLAG1 RARB RFX1 SOX3 SOX4 SP1 TAF1 TCF12 TCF7L1 VENTX ZNF410
